Gene lists read by software from the paper's tables and supplementary files (Rummagene). Names were converted to human gene symbols, whatever the organism studied; row order is not kept.

Genes (25): ANTXR1 ANTXR2 BIRC3 CXCL1 CXCL2 CXCL3 CXCL8 GABARAPL1 HSP90AA1 IKBKE IL6 IRF7 ITPR1 ITPR3 MYD88 NAMPT NFKBIA NLRX1 OAS3 STING1 TNFAIP3 TRAF5 TRIP6 TRPM7 TXNIP
Column: main.nxml-Table_4-Gene_symbol

Genes (12): CXCL8 FOS IKBKE IL12A IL6 IRF7 MAP2K3 MAP2K6 MAP3K8 MYD88 NFKBIA PIK3R1
Column: main.nxml-Table_5-Gene_symbol

Genes (9): CXCL8 IKBKE IL12A IRF7 ISG15 NFKBIA NLRX1 RNF125 STING1
Column: main.nxml-Table_6-Gene_symbol

Genes (5): IKBKE IL6 IRF7 NFKBIA STING1
Column: main.nxml-Table_7-Gene_symbol

Paper: PMC10885721
